Paper: PMC12606126
Source: Rummagene, which extracts columns of genes from supplementary tables. Genes are given as human symbols even where the study used another organism, and not in the table's order.

Column: 41598_2025_Article_23393.nxml-Table_3-Unnamed_0
Genes (37): ACTG1 ADAM33 CAV1 CCL2 CPEB2 DENND6B FABP3 FGFR4 FOXO1 FZD2 GADD45G IER2 JAG1 JUNB KCTD12 MAF NCKAP5 NR2F1 NTNG1 OTUD1 PDLIM3 PON2 PRPSAP2 PTPRD RRM2B RUNX1 SLC4A11 SOX9 SYK TENM2 TMEM178A TNFAIP3 TRIAP1 TRIM22 TYRO3 VWA1 ZFP36L2
